Paper: PMC7377405
Gene lists read by software from the paper's tables and supplementary files (Rummagene). Names were converted to human gene symbols, whatever the organism studied; row order is not kept.

Column: pone.0235756.s002.docx-0-Human_GWAS_gene_SNPs_positions
Caption: QTLs [15], only those matching human QTL signals from GWAS [9] were analyzed here (**S1 Table**)  Rat QTLs and genes.(DOCX)  Click here for additional data file
Genes (39): NRG4, SNX31, SMAD3, PGR, PLXNB2, NOL12, CAND1, LLPH, PLEC, YAP1, THSD4, CLN6, TBX18, RGL3, NCALD, ELAVL3, ATP2B1, BRD1, TBX20, SYT1, PTK2, ARHGEF25, TRPS1, GPR20, EEPD1, C2CD4B, MRPL4, PIAS1, ZFAT, SESN3, PHIP, CALML4, MLIP, XRCC6, PLEKHO2, TRAPPC9, AZIN1, MYO1E, ADAMTS8
